Paper: PMC12024590
Gene lists read by software from the paper's tables and supplementary files (Rummagene). Names were converted to human gene symbols, whatever the organism studied; row order is not kept.

Column: biomolecules-15-00516.nxml-Table_2-Unnamed_0
Genes (9): IL6, SLAMF1, IL17A, NRTN, SULT1A1, LIFR, CST5, CCL11, FGF19
